Paper: PMC10710704
Gene lists read by software from the paper's tables and supplementary files (Rummagene). Names were converted to human gene symbols, whatever the organism studied; row order is not kept.

Column: 12935_2023_3145_MOESM1_ESM.docx-0-Gene
Caption: was extracted with TRIzol (Gibco) and quantified by NanoDrop. Reverse transcription was performed with **1**  Additional file 1: Fig S1. MAC do not affect cell viability of GBC cells. a NOZ were seeded and treated with 1 μM or 5 μM MAC for 72 h in the presence or absence of 1 mM pyruvate. Viability was indirectly measured by violet crystal staining and quantified by absorbance at 570 nm and plotted as percentage. b Same as in a, using 2TKB cells. Table S1. Primer sequences
Genes (13): EDNRA SNAI1 EDNRB EDN1 MMP9 SNAI2 VEGFA CCND1 TWIST1 CDH1 ACTB ZEB1 BIRC5
